Source: Rummagene, which extracts columns of genes from supplementary tables. Genes are given as human symbols even where the study used another organism, and not in the table's order.

Genes (8): C4B, CD300C, EIF2AK1, GSTM2, ITM2B, LIPA, NT5E, SLC7A5
Column: Table1.xlsx-Table_S4-Unnamed_3; Table1.xlsx-Table_S5-Table_S5_Results_of_MR_Egger_intercept_horizontal_pleiotropy_test_at_the_discovery_stage_level; Table1.xlsx-Table_S6-Unnamed_3

Genes (38): AGBL3, APCS, C2, C4B, C4BPB, CD300C, CD300LB, CFHR1, CFHR2, CFHR4, CHAC1, CR1L, CYP2C18, DCTD, DELE1, EIF2AK1, GSS, GSTM2, GSTM4, GSTM5, ITM2B, LILRB5, LIPA, MGST2, NT5C3B, NT5E, NT5M, NUDT13, NUDT16, PDE8B, PROS1, SCGB1D2, SLC43A1, SLC43A2, SLC7A5, UPP2, WHR1, ZSCAN1
Column: Table1.xlsx-Table_S7-Unnamed_2

Paper: PMC12756669
